Source: Rummagene, which extracts columns of genes from supplementary tables. Genes are given as human symbols even where the study used another organism, and not in the table's order.

Genes (350): PTTG1, EFNA5, FLT4, NFKBIZ, UBTD1, SMCO1, TMEM100, HPGD, DEPDC7, PRMT8, KLRC3, LILRB1, CPNE7, RUNX2, INHA, MAL, CEP78, H4C3, MAST1, CYFIP1, IL23R, MBOAT1, SLC46A2, SELENBP1, ELOVL4, IL4I1, ME1, TSPAN18, FSD1, ZNF80, S100A14, TIGIT, GPR174, SH2D1B, MFSD2A, SORBS3, NKX2-1, STK36, TPBG, APBA2, CEP128, METTL1, IRX3, SLC4A7, GCSAM, ASB9, MNMIP1, HES1, PRSS21, CCR7, CSGALNACT1, LAIR2, CEBPD, MS4A14, RBM24, TEX29, SGIP1, RORC, FYB1, TIMP4, ETS2, MAEA, PLXND1, PRR5, JAML, NFKBIA, SLC7A8, FURIN, CD40LG, CCL20, GNPDA1, PLEKHA7, SLC16A3, IL1R1, ACVR1C, PRAM1, PRR5L, TMEM202, HHIP, COL5A1, KIR2DL4, ADGRG1, WDR86, CD38, ADAM12, CDC42EP2, ITGAM, SLC7A5, B3GALT2, ZC4H2, LEF1, ZNF683, ESPN, GNA15, CBS, SCRN1, IL18RAP, MAN2A1, DSE, BTN1A1, TSPAN2, REC8, GRIA2, GPR155, CXCR6, ID4, TMEM176B, CERKL, SETD7, CNTNAP2, VWDE, P2RY14, ARID5B, FCRL3, SPRY2, MLC1, COLQ, ITGA4, TDRD10, ELF3, NRGN, NCR3, SIPA1L2, ARHGEF39, FKBP11, PRSS23, FOXF1, TNFRSF11A, CCR8, SESN1, PTPRR, KIR3DL2, FERMT2, NFKBID, ROPN1B, ITGB1, CCR6, GATM, ABHD8, IGSF22, XCL2, CYP2E1, SPTLC3, SELL, PTPN13, CD8B, ADH6, MPPED2, ZEB2, KLRC4-KLRK1, PDIA5, C1orf21, GPR55, UPP2, SERPINA9, LTK, GZMK, IL18R1, PHACTR2, FGFBP2, SPARCL1, LTB, INPP5J, KIR2DL1, CLEC2D, LAPTM4B, SEMA4A, TSPAN15, NRN1, TRPM5, SPTBN2, THEM5, NKAIN2, ANXA8L1, C2, NTN4, SNX9, PLD1, PERP, OSBPL5, SULF2, FLT3, GPX3, MRAS, SPON2, UTP3, TPST2, KLRC4, STYK1, GALNT6, NUCB2, C2orf15, LONRF3, TTC38, S100A16, PLXNC1, CTNNA2, HORMAD2, PNLIPRP1, CACNA1C, OSMR, KLRD1, NECTIN2, AQP1, MPZL3, EVC, KLRB1, IRAK2, ZBTB16, UGGT2, ARSJ, CX3CR1, EPHX1, RAP2A, CFH, CDKN1A, SLC17A3, TMEM176A, ZNF516, DUSP16, LILRB2, ADH4, CXCL2, FOLR1, PLA2G2C, SCD, IFI44, PXDC1, OXGR1, LMO2, CYB5A, BPGM, RIMS3, NR1D1, TNFSF13B, MCAM, WNT11, IL26, OBSL1, SHE, IFNG, ITPKA, CTSH, DPYSL4, FCRL6, YWHAH, C2CD4D, CHST2, FAM20A, PAX1, ATAD3C, RFX8, MAEL, UTP14C, SYT11, ASXL2, NEK5, PRSS35, B3GNT8, TBL2, IL21R, CXCR3, PLCB1, ERN1, MBP, LYG2, XCL1, DMGDH, SPDEF, CDC42EP1, DEPP1, MKNK1, PEBP4, TGM2, PARD6G, BMP2K, DAB1, TNFRSF25, CD5L, CTSA, CYTH3, CCR2, NAPSA, ABCD2, TMEM54, TANC1, HK3, CA2, KIR2DL3, HOMER3, KLRC2, DAB2IP, BLK, IFNGR1, CCR1, ITM2A, ACE, AKTIP, DPP4, SLF1, SAMD12, AQP9, MARCKS, NUGGC, CRTAM, SPATS2L, PLCG2, DTHD1, CPM, SDC4, RNF157, ATP6V0A1, SPON1, CHI3L1, RARG, CCR5, AQP3, ABHD15, CERK, SLAMF1, DZIP3, RAB27B, PAQR5, PMP22, CSF3R, TMEM171, ABCD1, SLC4A10, SMAD3, ADCY10, IL13RA1, RAD54L, CD79A, GRK5, ZNF850, RAB37, PTPRF, IGFBP4, CXCR2, DUOXA1, WDFY2, ABHD17B, TMIGD2, KIR2DS4, LST1, MICAL2, EEF1AKMT3, SLC34A2, TLE1, SYN2
Column: 42003_2022_3823_MOESM4_ESM.xlsx-Sheet1-Genes_log2FC_1_or_-1_p-adjusted_0_001_columns_report_TPM_per_sample_CD8_MAIT_samples_38T_48T_58T_78T_non-MAIT_CD8_samples_38_48_58_78
Caption: ≤ 0.05 expressed in MAIT cells as compared to non-MAIT CD8+ T cells (Fig. **2**)  Supplemental Data 2

Genes (58): IL26, TNFSF11, ACVR1, CSF3R, XCL1, IL7R, IFNG, IL18RAP, CXCL16, CCR8, GDF10, LTA, OSM, CCL4L1, TNFRSF11A, IL12RB1, CXCL17, OSMR, CCR2, CXCL2, CCR7, CCL20, BMPR2, LTBR, IL6ST, IL13RA1, TNFRSF25, CXCL3, ACVR2A, CCR6, CCR4, IL1R1, TNFSF13, TNFRSF8, IL23R, TNFSF13B, IL21R, CXCR2, LTB, IL33, IL12RB2, CX3CR1, INHA, CCR5, RELT, CXCR6, CD40LG, CCR1, IFNGR1, CXCL1, CCL2, IL18R1, ACVR1C, XCL2, CXCR3, IL17A, TNFSF12, CXCL13
Column: 42003_2022_3823_MOESM3_ESM.xlsx-Figure_3a-Figure_3A
Caption: (BioProject ID: PRJNA830885). The source data for the figures are contained in Supplementary Data **1**  Supplemental Data 1

Paper: PMC9463188
